Gene lists read by software from the paper's tables and supplementary files (Rummagene). Names were converted to human gene symbols, whatever the organism studied; row order is not kept.

Genes (5): LEP INS INSR LEPR ADIPOQ
Column: IJCP-06-179.nxml--gene_symbols
Caption: Pathways and its genes that involved in colorectal cancerIGFsIGFBPsINSINSRADIPOQADIPOQRLEPLEPR

Paper: PMC4142938
